Paper: PMC9900993 (part 2 of 2)
Source: Rummagene, which extracts columns of genes from supplementary tables. Genes are given as human symbols even where the study used another organism, and not in the table's order.

Column: 12967_2023_3934_MOESM5_ESM.xlsx-DE_mRNAs-Supplementary_Table_S4_3_The_differentially_expressed_mRNAs_in_DN_patients
Caption: RNA-seq-based transcriptomics to compare the landscape differences between proteomics and transcriptomics. A total of 1**5**  Additional file 5: Tables S4. The transcriptomics and proteomics data analysis
Genes (1419): IFT43 SV2A SGK1 CAVIN1 COLEC12 CD164 MIGA2 ECHDC3 CBY1 PLG CLRN3 CD36 OST4 ALDH1L1 PDZK1 RPS27A CYP27B1 FTCD CASP3 SLC25A19 PFKFB3 HAPLN3 LSS TPRKB SMARCD2 KRABD5 LAIR1 PTGS2 CFD HEYL RIC8A KPNA2 ACTR1B C2CD2L RETSAT RALGAPA1 CYB561A3 NUP153 MED13L GRAMD4 ZNF598 MCCD1 GANAB ZNF672 SLC12A3 TM6SF1 CD52 ACY1 SOD2 TLE5 CDH12 KLHL22 SLC38A12 ACADSB H2AC19 RALA PIN1 TYROBP ANKS1B SOX4 CCDC85B WNT5B LRRN4 RAB7B SEMA6A HEPACAM2 SELL C1QC ADIRF HK1 RBM14 TMED6 CXCR2 STK16 AQP9 DDC ACAP1 KCNMB1 SLC47A2 LRATD1 AGXT2 SIX1 RGCC MFGE8 SPHK1 SNX32 MSC NADK LAMC2 ATP5MF SLC5A12 ZBTB9 SLC5A10 FOLH1 MT1G ADAMTS16 AOX1 INPPL1 SLC36A2 PRKDC CCL4L2 SLC35E4 EPHX2 FJX1 LRRC19 COL6A2 CDKN2B CCDC3 YKT6 TGFB3 TRAF2 ARL4D VEGFC EMX1 MAFF PRELP CCND1 TRIM56 VCAN C1orf162 STARD3 NOL4L SLC13A1 ZC3H7B RPL11 TSSC4 CHFR COX7A2L ST3GAL4 MEDAG RAMP3 SLC48A1 MAX ANKRD37 ARHGAP44 IGH SPATA18 SSUH2 NTM WDR72 PPCDC GYPC AGT SPSB2 TPM1 NOPCHAP1 CARHSP1 SLC34A1 CCL2 ATP6AP1 MMP7 HS1BP3 BHMT2 CNN3 AFF4 CXCL6 CHST2 APBB1 ATG7 AMN TMEM213 DPM3 PEX16 MAMDC2 TFF3 JUN RPS15 FMN2 LGALS1 CBR3 PDLIM4 RCN3 CD5L AOC1 CKLF RPL39L PHYKPL FABP5 HGD LRWD1 LY86 EGR1 SLC27A2 TRIM6 EXOC4 RALGDS RARRES1 SLCO4A1 PTP4A1 IGFBP6 MRPL52 MS4A7 RPL31 MISP BHMT TSPAN4 MARVELD1 RASGRP2 TNFRSF4 NSRP1 RNF186 RPS5 SMIM24 INAFM2 TMEM207 GFOD1 CISH FAM171A2 CNOT12 CYP3A5 AKR7A3 FBL TAMALIN ADRA2A DNAJB5 INSR FXYD5 CLDN16 ANK2 HAAO NUP188 FGF7 VWA8 LOC102724594 DDAH1 GPR153 UQCC5 ZNF593 PLN CSPG4 EMP1 SFRP2 MMP11 DPYS STRADB SLC12A4 ANKS4B SLIT3 TNF PTGES RBP1 APOM PLEKHO2 ABHD14A-ACY1 BAIAP2L2 FUS COPZ1 EIF4H THBS3 HPN FBP1 CD79A MICOS10 PPIAP59 TREH TM4SF5 LMBR1L TRAPPC3 AGXT OLFML2B CEBPA ADH1B ITGA11 NDRG1 HIC1 SULT1A4 CYP4A22 STRA6 AGK QDPR SASH3 PDGFRB TIMP1 OAZ2 EMP3 FCER1G SLC34A3 RASSF2 HHATL RPL37 CAPN3 ALPL ANXA9 SLC2A5 WNK1 COL1A2 MLLT11 UBD LTB4R2 PCK2 SH3RF3 TIE1 CENPW LDHD THBD MIOX RPL26 LMNB2 DKK3 ZNF319 CALB1 ELN DOHH DAPL1 PBLD DEFB1 TINAG RASD1 KRT19 HS3ST1 DDAH2 FGF18 ADAMTS1 GGT6 ERBB4 ZNF460 RUSF1 DPP3 RRM2 C19orf33 S100A2 GALNT10 DYNLRB1 CITED2 RBP7 CHD8 LRRN2 DOC2B DNAJB1 GPX3 E2F1 PHPT1 SUCLG1 FBLN2 AKAP11 COMMD6 PRRC2C REEP2 ST3GAL2 AAGAB LPAR1 LEF1 PRKCSH CD2 EIF3CL KANSL2 KCTD17 EFCC1 HSPB6 RNF152 SUGP1 CD27 GGACT SCD AK4 CELF2 SLC25A25 SLC7A8 SLC3A1 BTBD6 NXNL2 MXD3 ACSM5 C12orf57 THSD1 CRABP1 AREG PTGIR XPNPEP2 FN1 GK SLC17A3 TREM2 SYNE1 EDN1 PLAAT2 SYT11 ANGPTL3 FDXR CCL19 MYH11 PLD4 KNG1 MMP2 JMY PPP1R14B FHL2 ACMSD CACNB3 ASB1 ACAD11 FLNA MCAM INSL4 GPAT3 BABAM1 RHCG TEF MCM5 PIP4K2B TMEM119 MYCBP2 NT5E CCL8 MACROD1 COL1A1 USP5 CHDH SUN2 FOXO4 PHETA2 MOXD1 TMEM61 SBNO1 GAR1 MS4A4A UBE2Z CAVIN3 SLC16A9 USP34 ECRG4 EMILIN1 TIPE3 ARPC3 TTC22 MTHFSD ANO1 FAM180A RGS5 COL26A1 USP20 ZDBF2 TULP4 TMEM273 RPL36A CCL18 WNT10A BAZ1B PRKRIP1 RNASE6 RNF212B UQCC2 SRPX2 YPEL2 SLC47A1 LOXL2 TMEM167B PPP1R16B CD70 VMO1 CD248 HPD PNMT FAT1 SDC3 MT1H GXYLT2 PPIAL4C GTF2H4 STON2 SLC22A11 AOC3 ACTA2 SIPA1 TNFRSF10B RBP4 SLC25A34 FAM53C CYTL1 LY96 FCAMR FADD PRAP1 ALDH8A1 PCDH1 PHGDH KANSL1L TMBIM1 ISLR REEP6 C1orf210 KLHDC10 GLDC CAV1 KHK CRLF1 RPL36 NEFL RASAL3 CXCR1 CCR2 SPON2 UBA1 ZMAT2 RAP1GAP ENO2 CRY2 SLC22A4 GIMAP6 HBB ZBTB44 TIPE2 PPM1F THOC6 SLC26A11 APP BAK1 CHMP7 WDTC1 DNAJC14 GNG5B UNC5D IGFLR1 NES PAQR5 NPHS2 CD163 SLC25A48 MAGED4B L3MBTL3 TEAD4 DCPS WFDC2 RNF146 SLIRP CCDC9B USH1C RIDA IYD LRRC59 ITM2C TAGLN2 APOE CRIP1 ZCCHC14 APLN CCL11 KLHL17 SERPINF1 RPL35A ARHGEF7 CLCNKB KIRREL2 DHCR24 FBXL5 COMP CNIH4 STMN3 EBI3 H3-5 CST6 SERPINA6 BOLA2B JAG2 OXTR TMEM184B TYMS LOXL4 TPSAB1 ADORA1 SLC13A3 KCNJ8 GSTA1 TMEM158 UGT1A3 ZNF205 PDK4 SLC38A7 CD9 DERL3 AMDHD1 CLDN1 BLTP1 D2HGDH AFDN CCNB2 COX7A1 HDAC11 CDH10 TMEM59L SPX ALDOB ZNF609 ERICH4 EMCN DAO STIP1 CLTRN LAMP1 PES1 FNDC10 QSOX1 FRAT1 C3orf18 LYNX1 ROMO1 FN3K PNMA8A TCEAL3 PIP5K1B GLIPR2 AK1 ELOB DYNC1H1 BATF3 LOC102724652 PPP1R3C PACSIN3 VPS35L ACSM3 PEX14 CD1C CHD7 APCDD1 SGK2 SEC14L2 PLPP2 NDUFA3 CDC42BPB PPIAL4G SHISA4 LGALS9 CPVL FAM168A TNC TMEM258 SPTSSB SLC29A1 EWSR1 CTF1 NUSAP1 PARD6B NUAK1 FKBP11 FABP4 TMEM250 PET100 ZBTB22 RGN HTT CD151 C3 SLAMF7 EGFLAM HRG SSBP1 NKAIN4 ARPC4-TTLL3 DEXI DENND1A ARL4C KCTD11 BAX ARID5A ATP6V0A4 NR3C2 IPO7 SDF2L1 PDZD7 SNCAIP CCL14 G6PC1 CCL13 PM20D1 FCF1 RELB DKK1 NOL6 SCN1B PFAS PMP22 CXCL14 KIF21A MS4A6A C1QA S100A9 SLC26A4 SYNE2 GTPBP1 FAM110A IER5 JCHAIN SLC22A12 HOMER3 A1BG COL8A1 ATPSCKMT LRP2 HCST GSTA2 WDR49 NPEPL1 MZB1 HBA2 MGST1 TECPR1 RAB32 DUSP1 SLC9A3 VWA5A CYP17A1 IL4I1 APOC1 PMM2 SUPT4H1 HNF4A BSPRY SHFL CA11 AHI1 C1orf54 BASP1 NBL1 MASP1 ADSS1 TOR4A B2M KCTD15 MEIS3 PTTG1 DOCK5 SLCO4C1 P4HA3 MAB21L4 TIMM8B SLC13A2 KLHL25 COL3A1 AGMAT SLC16A12 PRXL2B SYDE2 INHBA PEPD RPS18 TNFRSF21 CERKL XYLB ATP5F1E MAGED4 RPL28 CSRNP2 FUBP3 DMRT2 ABCC3 OR2T10 KCNK3 KDELR3 PROC HBG2 FUT6 H2BC12L COL15A1 PAM16 CSF3R ADAMTS2 VEPH1 ARPC1B CDKN2A NDUFC1 LCK ANKRD33B NHLRC1 TAOK2 NR0B2 PGAP3 PLPPR1 S100A6 S100A3 MICOS10-NBL1 GNB1 UGT1A1 ZNF71 CRYM FMOD APOH ERRFI1 SNN PRSS8 SIRPA IGFBP3 SLC36A1 NUCB1 NUMBL PITPNM1 SLC22A6 FBLN5 HMGCS2 CYP2S1 UBE2C MRC2 PHOSPHO1 UBR4 RBP5 ATP6V0D2 LTBP1 RANGAP1 UMOD LOC730098 HS6ST1 GABARAPL1 CA12 SNRNP70 VSIG4 BSDC1 NPW ACSM2B GGTA1 HBA1 FAM151A PMVK BIRC5 NICOL1 PLPPR3 CRYAA MFAP2 ETV5 CMTR1 SNIP1 STK11IP STX8 SCG5 PTGER3 IGFBP2 HDHD3 IER3 AMMECR1L SZRD1 IGFL1 ACADL CDKN3 PROK2 H4C3 METRN SLC6A19 JUNB MAP3K7CL HOXD9 RASA3 GTPBP3 TET2 NFKBIL1 MEST LAMC3 MOGS RAB12 GJA4 CLEC10A SERF2 SFRP4 EGFL8 BIRC6 BDP1 PLAC9 DOK1 TMSB4X ZFP36 UCHL1 PI16 ACTN1 ANK3 CHTF8 SULT1A3 SLC22A7 ZC3H12A CTSK COLGALT1 UBE2S SEMA3G OLFML3 ATP6V1G3 SEMA5A TMEM97 CENPM APOC3 CCL15 SCARA3 PAN3 GALM MSRA PHLDA2 NBEAL1 TTC12 ECHS1 CCDC8 EPB41 MT1HL1 DND1 PALM SOX17 FAM241B ACSF2 SLC4A4 H1-0 EMC7 TSKU CTH KMT2E LOC102724023 UGT2B7 CDH24 GATM TAGLN RWDD1 ITGB6 CTXN3 ATP5ME NME2 OR2I1 NMU DMXL1 UGT1A4 C9orf72 UBL5 HUWE1 NAT1 CLDN11 TGFB2 TUBB3 UQCRHL THRA ELF2 PHLDA3 SYTL2 TGFB1 GGT1 GLYAT FNDC4 PGAM4 LOC728392 DTX3 OGDHL SLCO2B1 PTMS FMO3 CSF2RB ACY3 TNS2 SLC6A6 RIIAD1 RPL36AL EID2 FADS2 CCN1 SEPHS1 FBXO44 C6orf47 CHPF2 SEC61G RPS24 ATP5MF-PTCD1 PSAT1 FMO1 PIP4P1 TTC36 ZBED6 CHGA RBM17 TACSTD2 BICDL1 SFXN3 ETS1 RACGAP1 CX3CL1 EML2 ACP2 ABLIM3 NACA UBE2T ADAMTS8 HEY2 NDRG2 SLC6A13 APBA1 COL5A2 SESN3 MMP23B LAMP5 SLC35B2 AAMP KMT2A KL AQP3 SLC39A7 IL32 TNFRSF12A ASF1B IRX3 SLC22A3 VASH1 SPON1 RPS28 RAPGEF2 DCAF11 CDK1 DPP6 ZNF589 PLPP3 BCAM CCL21 FOLR2 PYCR1 KXD1 SNPH ECM1 HSPA12B CLCN5 RHBDL1 TCF7 FABP1 PROB1 GLYR1 SERPINA5 GCNT7 FOSL1 VNN1 PLAU OR51E1 ADRB2 SLC22A8 NAP1L4 SERPINE2 FOXQ1 ZNF428 H4C11 TMPRSS4 SLC28A1 TMEM221 VPS13C C1QTNF6 BCL6B MANBAL LSM7 RPL39 TSPAN17 SUCLG2 UGT1A8 SNRPD2 DDX17 IGSF6 DUSP2 PCOLCE VEGFD RPL27 FOS RALYL TAF1 GDF15 CSDC2 AFM CDHR5 FILIP1L CSF1R RPP21 MARCKS DHDH TDO2 PLCG1 RPS27 WDR6 PAH DUSP14 ALB ASH1L C3AR1 PTGS1 TMEM82 COL14A1 ZNF513 DIO1 HLA-G LMO2 S100A13 SDS UGT3A1 BOLA3 LEMD2 MTHFD1L BSND HDGF A2M CA2 PID1 NXPH2 CYTH3 CTHRC1 GZMK CYGB KLK1 NIPBL LAT2 ALDH6A1 SLC51B ACSM2A LLPH RPL37A PPP1R14A CLDN8 CYTH4 IRF8 WDR82 GDA RASSF9 UGT2A3 GRTP1 PYCARD EPHB2 CPA4 FCGR2B SNCG TCP11L2 QTRT1 TELO2 SERPINH1 MSR1 PRMT1 ADAM15 HNRNPAB PKLR QSER1 PLK2 TCF15 SLC2A4RG MFAP4 PEA15 MRPL33 DCXR CRABP2 SLITRK4 MILR1 OGDH GPR34 CLTA ABR SPTSSA KAZALD1 LUM ZNF775 RPS15A LGALS3 CD99L2 PRKAG1 PRKACA PBXIP1 TRAFD1 SMOC2 TIAM1 ETV4 FBLIM1 ARPC4 MAOA FBLN1 PAG1 EHHADH FSTL3 CDC42BPA CD6 ZNF217 GBA3 IFI27L2 H4C12 TUBA1C CALML3 HAO2 SAMD4B RPIA KMT2C ERFE LYVE1 SLC22A13 NANS CD68 RPL23 LNPEP FAM13C SLC23A3 RAB6C ARHGAP15 SERPINE1 PLA2G12B GIPC2 TMEM130 ITIH2 CLDN4 KRTCAP2 CAPG CUBN PCK1 HIPK1 KLF9 SLC39A5 PCNX1 SUGCT MFSD2A BHLHE41 FPR2 DHRS7 CTSV IRAK1 GGT5 STPG1 LYPD5 MACF1 DACT3 ZDHHC6 PRODH2 RPL38 IGFBP1 PVALB PDE1B UGT1A5 C1QTNF1 FOXS1 HSPB7 MDK SLC7A7 SLC2A2 NUDT1 CDKL1 CSF1 ST6GALNAC6 TMT1B RASSF1 ATM ANGPTL2 CNTD1 PIP5K1A DMGDH RGS4 FMO4 HYPK REN TWF2 NAT14 ELOVL1 FKRP TNFRSF6B AZGP1 DAAM2 TMSB10 PTPN23 PEX5 USP2 FOXI1 FAP TRIM6-TRIM34 RCC2 ENPP6 SIRAL1 WDR53 UPB1 TMEM52B PLVAP ARHGAP30 KCNE4 ASPA TRNP1 RPL35 FBXW11 CCDC28B ABCC6 SMIM32 RRBP1 METTL27 APLNR C7 PREX2 PANK1 SORD LASP1 AEBP1 TRMT61A FPR3 IL33 U2AF1 ZBED2 RPS9 VTN NFKBIZ RAB1A ZNF48 S100A4 SECISBP2L PPP1R14C BPHL CHD6 LTB ELMO3 STEAP3 CCND2 C1QB PPP2R5B ADH6 CRISPLD2 LYZ FAH LOC102724334 PRSS23 PYGO2 EGF LYPD1 ITGB3 CELF1 ADCY1 NT5C2 KCNE5 RPS11 SH3GL2 UBAP1 CPNE4 KCNJ15 TPSB2 ELK1 C2CD4B PTRH2 IGL SH3BP5L SGSM3 CHST15 DAPK3 ASPDH STOML1 CMBL NID2 ACKR1 ADPRH PCOLCE2 NAPSA ARHGEF10 CDH11 BOLA2 THBS2 HPGD CD86 WDR83OS CD3D INKA1 ABAT KHNYN SLC39A1 DPEP1 PLPP1 CD44 PXDN RPS21 POLR2L DYRK1A IRAK2 MISP3 CDH16 NNMT PSAP PHF13 CEBPD AEN LY6H SULT1C2 PTPRCAP SDHC KRT17 CYTH1 RNF25 CEBPB TMEM174 CBX7 PTN CNN1 GLYATL1 UPP2 TKT COL16A1 VAV2 STAT6 NDUFA1 RAB17 SLC30A2 SCUBE1 CPNE6 CLCNKA IMPA2 IL33R LAMA5 HSD11B2 IL17RB RPL41 DDX6 SHMT1 PALD1 IGF1R FBXW2 NAT8 EXT1 GLTPD2 IGLL5 IL10RA PIPOX CYP4A11 RPLP2 ARRB2 GRIPAP1 BRF2 ORMDL3 EHD3 H2AC18 SLC19A2 ABHD3 SUSD2 KCNN4 ASPN CD3E TEAD3 LDLRAP1 MALL CPE POLD1 RBM4 NELFE RERGL DEPDC7

Column: 12967_2023_3934_MOESM5_ESM.xlsx-DE_proteins-Supplementary_Table_S4_4_The_differentially_expressed_proteins_in_DN_patients
Genes (1045): SRP72 NPC2 VTI1A PDLIM3 C12orf57 EIF1 SLFN5 FBLN1 MMP2 ERP44 C8G CNN1 RPL36 EIF3A NME3 NUMA1 HTRA1 NDUFB4 EIF5 MANF CFH FHL2 GMPS PTRHD1 MGLL ANP32B ECHS1 ADGRF5 S100A8 RPL27A S100A6 ATP1A2 NID2 FBLN5 MYOF EIF2S2 PAPLN HDGFL3 UBTF EXOC3L2 ADAMTSL4 DPP4 CSNK1A1 MACROH2A1 MAGOH DHRS7 SCRN2 TMED4 ESYT2 SNTB1 SERBP1 ACYP2 TLN2 INHBE PITHD1 NEK9 IFITM1 RFTN1 TRAPPC3 NAXD CLIC5 FTCD NEBL AHCYL2 FABP1 ACAT1 RSL1D1 PROS1 RELA IFI16 TFAM ASAH1 PBLD RPS15 STRAP PRKCA NCEH1 TRIM25 BSG GPS1 RPS28 RPL23 HARS1 LAMTOR3 THBS1 COL14A1 PFDN4 NT5C2 PPIL3 RPL10 PDLIM4 TRA2B SNX12 PRELP COX6B1 MARCKS NDUFS7 PNP RPL24 AAMDC CISD2 IGFBP5 CSRP2 SH3BGRL GAS2 SFRP1 EHD2 MYDGF DCTN4 GMFG GK LIPC DDX39A TST ELAVL1 FARSB MT-CO2 CR1 MAPT AIF1 IPO5 SERPINA4 CIRBP TMX1 SVIL VPS4B GLRX3 UFC1 SF3B2 ARPC2 NDUFA2 PAICS EFHD2 LRP1 C6 LGALS3 STT3A CBX5 DUT RPS5 RPL11 ACTG2 ARHGAP18 RPL5 B2M NPEPL1 DCN LPP KHDRBS1 SLC25A24 KRT18 RPA3 CALB1 IDH3A NHLRC2 FGL1 TFG LGALS8 RPS6KA3 COX4I1 SRSF7 GALM LPA EMD CMAS GMPPB ERLIN2 MFAP5 TIMP3 SNU13 FKBP4 RBM39 LYPLA1 ADK PLPP3 DPY30 EIF2AK2 UBR4 SNRPB2 CAMK2D DBI APP GNA11 PRDX6 LDHB MTPN MFAP4 SPTA1 YKT6 CHID1 IGFALS ARHGAP1 CLU BAX SH3BGRL3 SORBS1 PRCP FBN1 PTPA SERPINH1 IAH1 RPL32 IKBIP NDUFA8 MATN2 IGFBP7 GART ALDH4A1 EIF3B TNPO1 PRAF2 HNRNPUL1 ANK1 SORBS3 ARF6 MAP2K4 GPD1 SEPTIN8 MYADM SF3A3 RBBP7 SNRPD2 LSM7 DNAJB1 RHOG NAA38 RPS25 INHBC PHGDH NIPSNAP3A TPPP3 CD44 PAIP1 HYI RPS21 PRKDC RPL18 HIBCH PALM2AKAP2 TPR PARP1 SERPINB8 APOH RPL4 CHST13 VPS16 SNRPA OGN CORO1A COL1A2 OCIAD1 GTF2I EXOC3 ITIH3 TMED9 S100A4 ASS1 COMMD4 RAP2B TIMM50 BCAP31 SF3B3 CA2 HCFC1 RIDA NDUFB10 CFHR5 SPTB MAP2K1 S100A13 KRT1 TMOD3 TSNAX DDX5 NOP58 NUTF2 PSMB9 NIF3L1 HSPA12A IARS1 RPL10A SSBP1 PPP1CA MAOA CLC EIF3L RAB31 ERGIC1 PPT1 TIGAR CNTN1 DDC SH3GLB1 ASPH EIF2S1 TUBB4A RPL35 LSM2 SPARC AMBP GSTK1 FHL1 RPS9 ZYX C1QC VTN VTA1 CPNE2 NXF1 CPPED1 GET3 ANGPTL6 DNAJC8 GBE1 BLVRA PTPN12 CORO1C LAMB1 BZW1 COPA APOE MXRA8 HMOX2 RBBP9 TMSB4X DRAP1 ARHGEF6 FXR1 SLC25A12 RARRES2 NME1 RPL9 AKAP12 EPN2 RPS8 CLTA STIM1 SAMM50 TXNDC12 LUM TCEA1 EML1 FLG2 DYNC1LI1 COL6A2 RPL31 HDGF MFGE8 KRT7 MTA2 F9 DLD RPL21 PSIP1 AP1S1 GNAI1 RPS26 HLA-E HBG2 LAMA4 CMBL SCAMP1 AHSA1 ARHGDIB RPL3 PCBP2 GFUS NCK2 PRPF19 RAC1 SNX3 PGLYRP2 RPS3A CDIPT UFM1 RPL13 CARS1 FMR1 ENDOD1 CYB5R1 EIF3F CHMP5 C2 RPL7 PLPBP VKORC1L1 NANS SARNP CZIB TMEM263 CDC37 NEK7 APEX1 PODXL RPS4X VPS26B PSMD11 MPRIP C1R COL4A2 RTN3 RPL38 C5 TXNL1 SSR1 COX5B COL15A1 DUSP23 SEC61G PEA15 PPME1 LMNB1 VCAM1 RBBP4 HACD3 TSN SH3GL1 TNC LARS1 PACSIN2 SNX6 GUCY1A1 RALY PPFIBP1 LMAN2 PDLIM2 SRC CKB RPL23A EFEMP1 ABHD14B DNAJC13 NIBAN1 SMC1A FERMT3 APMAP HMGB1 RAPH1 LPCAT2 SERPINA6 RBMX AGK AP1M1 COL18A1 PAFAH1B3 THSD4 XRN2 GATM CBR3 C9 RECQL HDGFL2 PLAA NDUFV3 KLC1 UBE2I NECTIN2 COL1A1 ARL1 ALDOB PFDN2 LAMA2 UBA3 SUB1 VPS13C COL4A6 FUS COL7A1 ANPEP PKLR FBL SNX2 PAK2 NEDD4L UBXN1 PDCD4 GIMAP1 PRKACB PLIN3 C4BPA TOMM22 COL8A1 H1-0 RAC2 PRDX2 CTNNA1 TMEM14C PRSS23 NDUFA5 FABP5 CPM CLTB GNAO1 PIP4K2C AP1G1 UBE2M H1-3 APOC2 PMVK PARD3B RAP1GDS1 TARS1 SLC44A2 SPAG9 PTPN1 EIF3D RANBP1 MAP1S GATD3 FLNC EIF6 FKBP9 CAT RBMXL1 ATP5ME CSPG4 ATP6V1B2 OGDH PRKRA SCRN1 AP2M1 MOGS CSDE1 CRYM CCDC22 NPTN RPA1 RPS13 MYO6 H1-10 SEPTIN5 GLOD4 CD55 PYGL NPHS1 UBLCP1 DCD GPX1 FKBP2 C1QBP MME PTGDS GSS RCN1 SLC4A1 PA2G4 SDCBP KRT2 THEM6 EWSR1 ADSS2 PSMC5 STT3B FLT4 HDLBP ARPC1B PDIA5 COPE PRKG1 ADH1B MAT2B CNDP2 DCXR GRPEL1 VWA1 RMDN1 DNAJA1 LRPPRC ABLIM2 JCHAIN PFDN5 STAM2 C4BPB FAHD1 GCA GBP1 AIF1L GNL1 APOF AOC3 GLYAT TAF15 RPS11 HCLS1 MTX2 BUB3 PXDN RAI14 LTF CNRIP1 ELOB ABAT CFHR2 AKR1A1 COL6A1 AP2S1 HSD17B11 GCN1 SAE1 ASPA MCAM PDAP1 PRMT1 MCTS1 CACNA2D1 UGGT1 ACTR1A HAGH CD47 SRI PUF60 GSDMD TOP1 BLVRB KRT10 NPEPPS TTLL12 MMUT DDT SUN1 RPS15A VPS29 RPS14 KRT9 NDUFB6 TMEM43 PLPP1 LAMTOR1 TSC22D1 SERPINF1 GNS SRP14 MLEC ITPA CSE1L MAGED2 BBOX1 VCAN RARS1 NASP NECAP2 GLYATL1 ATP1B3 CRYL1 RPL6 COL4A5 TRMT112 CACYBP TPD52 DDX17 SEC11A PARVB CD74 KANK3 STX12 LTBP4 DAZAP1 ERP29 PLXDC2 SRM SEPTIN4 NAXE IFITM3 DNAJB11 UFL1 RAB35 LIMS2 HLA-DPB1 SPP2 TOR1AIP1 GLG1 TM9SF2 SNCG CAVIN1 TSPAN9 PON2 C8B GFPT1 CTSC KRT6A FARP1 MACROH2A2 TMX3 S100A9 VAPB ANP32A AKR1B1 NTN4 CD5L ECM1 CLEC11A RBP1 CORO1B HMGA1 DNAJA2 RPS18 THYN1 TGM2 FNBP1 RPL13A GIT1 PDCD10 RASIP1 EIF3K POSTN FCGRT TKFC ACY1 SULT1A1 LIMA1 HM13 AFM EPRS1 PFDN6 ATP6V1A PFKP BCL2L13 AP3D1 CUL3 NDUFB9 PCBP1 NAMPT APOD ROCK2 NUDT21 CAV1 C1QB PAFAH1B1 CRTAC1 SAMHD1 QKI TMX4 ANG PEBP1 PGRMC1 CYRIB EIF4G1 DEK SELENOP ITGA2 HNRNPA1 ADPRS BASP1 NHERF1 FLOT2 ARRB1 ANXA3 PPP5C PIGR WFS1 VPS35L RPS27 CA1 ATP5MF LSM4 TMEM205 ARCN1 TINAGL1 NT5DC1 RBM25 COL6A3 NOP56 PITPNA SOD3 RPL7A TIMM13 CALU CXADR RPL27 SUMF2 PCK2 AEBP1 CD9 GPD2 RPS27L ETF1 GNAQ CLEC3B PYCARD GNG12 TFRC ACAA2 PSME3 SNCA EIF4A3 VWF AHSG CFD RBM14 SNTB2 PTPRO ASMTL HEXB COLGALT1 EMILIN1 EIF3J LTBP1 SERPINA1 NUDT2 TMBIM1 AIDA CSK PSMD2 KGD4 BHMT HNRNPUL2 AP3B1 C8A PITPNB QNG1 FKBP5 ICAM2 NSF PDGFRB SCAMP2 FCN3 EPB42 RAB8B COL12A1 NT5E SRGAP2 BGN GLO1 RAB34 ERMP1 EML3 ATP5MG NRIP2 UBE2N SNX27 CPB2 DAAM2 ARFIP1 CTSA COPB1 HSPG2 TMEM33 YARS1 EMC2 ECHDC1 SND1 PGM5 EFTUD2 LMAN1 DNPH1 EIF4E MYCBP SERPINA5 TAGLN APOB TRIP6 ENAH SERPINF2 ALDH6A1 VAPA NDUFS8 NIPSNAP2 ABCF1 SYPL1 PSMC1 LRRC47 PRKAG1 AIP UFD1 LZTFL1 APOC1 RUVBL2 ACLY DDX21 ARL6IP5 RPS20 C3 IDH3G CXCL12 TWF1 SORBS2 RPL8 FBP1 SPCS2 ALDH2 HMGB2 EDF1 BANF1 ERAP1 MATR3 SRSF4 PCNP TGFB1 SMC3 DHX9 SNRNP70 CALD1 UPF1 SRRT MTDH FKBP3 PDIA4 TPMT DDX6 H1-5 SLC25A1 RAB13 PRKAA1 PCK1 PLD3 TUBB3 SDHB SNX18 APOA4 KRT80 NDRG1 H1-2 UBE2L3 C1S CFP APOM UBAP2L ALDH1L1 EIF3H BKGD GUK1 ZMPSTE24 CPSF6 CARHSP1 PAWR BHMT2 SNRPA1 RAB21 IDH1 DNM3 DPM1 AP3M1 ARL8A DIAPH1 ENSA STMN1 RBPMS PCNA CAPRIN1 PDZK1 PPP6C CTSZ CALHM5 IDH2 DIABLO APOA5 PTMA PPP1R12A NRP1 ASPN FLNB ENG ACSL3 API5 SNRPD1 ACSM2A UBA2 HPD SERPINC1 C7 SRSF1 CFHR3 MESD CPT1A COMMD3 CISD1 COPS6 XRCC5 RPRD1B ERO1A PABPC1 PDCD5 EEF1E1 SFXN3 PDLIM1 PSMB5 GUCY1B1 PPIB RPL12 SACM1L RPL18A KHK ISG15 SF3A1 FN1 COPS8 RAB12 PDCD6 COL4A1 U2SURP LRP2 SHMT1 CASK FAM120A HSD17B12 HSPB6 ACSM2B COL21A1 AP3S1 DPEP1 TYMP RPL14 PRPF8 CTBP1 NIT2 LSM3 C4A H1-4 CHMP2A SRSF5 CFHR1 PDLIM7 APCS PRKACA HIP1 COL3A1 DPYS FDPS TECR FABP4 F13A1 FAM162A C1QA EIF3I SUPT16H LMCD1 CAVIN3 CD99L2 TMPO LRRC59 RPS7 GGT5 CUBN EIF4G2 WASHC5 TBL2 SRSF11 SBDS CLINT1 HK1 C1orf198 WASL SRSF9 DHX15 FBLIM1
